Gene lists read by software from the paper's tables and supplementary files (Rummagene). Names were converted to human gene symbols, whatever the organism studied; row order is not kept.

Genes (6): CD44, PROM1, CHI3L1, ALDH1A3, OLIG2, SOX2
Column: 12885_2020_Article_7153.nxml--Primer_name
Caption: to the manufacturer’s instructions. The primer sequences and annealing temperatures are listed in Table **1**  Primer sequences and annealing temperatures for real-time reverse-transcription PCR (RT2-PCR)Nestinfor.rev.CD133CD44YKL40ALDH1A3OLIG2SOX2

Paper: PMC7368792
